Gene lists read by software from the paper's tables and supplementary files (Rummagene). Names were converted to human gene symbols, whatever the organism studied; row order is not kept.

Genes (37): HUWE1 HSPH1 MTR HSPB1 MIMS1 FLG NME2 NME1-NME2 HLA-A MAD2L1 LAMP2 MLF2 MAGED1 HSPA1L FKBP8 EIF4G1 GAPDH FAR1 MSH6 COXFA4 HSPA5 FANCI HSPA4 HNRNPH1 KRT6C HSD17B12 HLA-B DYNLT3 EEF2 HSPA9 LDHB FAF2 HAX1 LCN1 NME3 GLUD1 MAGED2
Column: ncomms8074-s1.pdf-17-DYNLT1
Caption: Supplementary InformationSupplementary Figures 1-10, Supplementary Tables 1-7, Supplementary Methods and Supplementary References

Genes (34): TIMM50 PIP DYNLT2B PRKDC SDF4 SLC16A1 S100A9 HACD3 RPS27 SERPINB12 SEC61A1 SLC25A13 PGAM5 RPS2 SF3B3 TARS1 TIMM21 SSR1 SSR4 RPS16 RPL23 SLC25A22 RPS6 SPRR2E RPS12 SLC25A6 RBBP7 RPS3 RPL38 SLC3A2 STX17 TECR SLC7A5 SLC25A11
Column: ncomms8074-s1.pdf-18-PCNA
Caption: Supplementary InformationSupplementary Figures 1-10, Supplementary Tables 1-7, Supplementary Methods and Supplementary References

Genes (12): TUBB6 DYNC2I1 XPOT TUBA1C TXN ATP5MK XPO1 DYNC2I2 UBA52 YTHDF2 TUBB2A TUBB4A
Column: ncomms8074-s1.pdf-19-TIPRL
Caption: Supplementary InformationSupplementary Figures 1-10, Supplementary Tables 1-7, Supplementary Methods and Supplementary References

Paper: PMC4468853
